Paper: PMC10141357
Source: Rummagene, which extracts columns of genes from supplementary tables. Genes are given as human symbols even where the study used another organism, and not in the table's order.

Column: pharmaceutics-15-01218.nxml--Gel_Ink
Caption: microstructures of different formulations were observed by optical microscopy and SEM, as shown in **Table 3**  Table of microstructure characteristics and printability assessment results of different gel inksGel InkF1F2F3F4F5F6F7
Genes (5): ATP5PF, F2, F3, F5, F7
